Paper: PMC4072266
Gene lists read by software from the paper's tables and supplementary files (Rummagene). Names were converted to human gene symbols, whatever the organism studied; row order is not kept.

Column: jaos-22-03-0165.nxml--Groups_n_10
Caption: and fiber post, and mechanical cycling (2 levels: with and without ), according to **Figure 1**  Testing groupsG1G2G3G4G5G6G7G8
Genes (6): BAG6, C6orf47, CLIC1, GPANK1, MSH5, PRB3
